Paper: PMC9790929
Gene lists read by software from the paper's tables and supplementary files (Rummagene). Names were converted to human gene symbols, whatever the organism studied; row order is not kept.

Column: Table_1.xls-Sheet1-id
Caption: The original contributions presented in the study are included in the article/ **Supplementary Material**  Click here for additional data file
Genes (13): CACNA1B, CLEC4G, ERVW-1, F13A1, FOXI1, HEPACAM2, IBSP, LYVE1, MMP9, PPBP, PPY, UBD, VWA5B2

Column: Table_2.xls-Sheet1-Gene
Caption: Click here for additional data file
Genes (22): APOL1, C11orf16, CBLN4, CLEC4G, COMP, DMKN, DPT, EPHA3, FNDC1, IGFL2, IL12A, KCNE4, KRTDAP, LRP1B, MFAP5, MMP9, NLRP12, NXPH3, RBP7, RTP4, SUSD2, UBD
